Paper: PMC3828895
Gene lists read by software from the paper's tables and supplementary files (Rummagene). Names were converted to human gene symbols, whatever the organism studied; row order is not kept.

Column: jcmm0012-2823.pdf-2-Gene_symbol
Genes (28): THBS4, NOX4, COL10A1, IGFBP3, AP1M2, TNFSF4, PSD2, LEF1, CXCL14, COL11A1, MMP11, ZFAND6, UBXN10, STRA6, RAB3B, UBE2T, ESM1, CORIN, ATL2, THSD7B, NUFIP1, CEMIP, RARG, NXPH3, SLC28A1, LAMP5, GJB2, PROX1

Column: jcmm0012-2823.pdf-4-Gene_symbol
Genes (31): BMF, LMAN1, SHISA2, SPAG5, CLDN5, AKR1C1, PINK1, GET4, NFIA, KLK12, TEPSIN, AKR1C2, ZNF76, GPR143, STOX1, NDNF, CZIB, NTF4, F2RL2, RBMS1, MATN3, HS3ST4, COL4A1, REG3A, CLU, CWC25, COL4A4, LMNA, FLNC, KCNK10, DPT

Column: jcmm0012-2823.pdf-5-Gene_symbol
Genes (26): CITED2, OGN, ARHGEF26, SFRP1, CYB5A, ID4, IGFBP6, ANGPTL1, NBPF10, NFKBIZ, FHL1, HIRA, ADAMTS1, TUBB3, ADH1B, TEX35, CDO1, MID1, MAP2K3, OLFML3, SYNE1, SAMD4A, F10, FLII, AOX1, EIF3I
